Paper: PMC10887323
Source: Rummagene, which extracts columns of genes from supplementary tables. Genes are given as human symbols even where the study used another organism, and not in the table's order.

Column: JHA2-5-70-s001.pdf-1-GENE; JHA2-5-70-s001.pdf-3-GENE; JHA2-5-70-s001.pdf-7-GENE; JHA2-5-70-s001.pdf-8-GENE; JHA2-5-70-s001.pdf-9-GENE; and 3 more
Genes (30): ABL1, B2M, BCL10, CARD11, CASP8, CD19, CD38, CREBBP, CSF1R, CSF2, CSF2RB, CYLD, EP300, FAS, LCP1, MYB, MYC, NOTCH1, NUMA1, PIK3CD, PTPN1, REL, RET, SH3BP5, SMARCA4, SOCS1, STAT3, STAT6, TNFAIP3, TP53

Column: JHA2-5-70-s001.pdf-14-Unnamed_2
Genes (20): B2M, CARD11, CASP8, CD38, CSF1R, CSF2RB, CYLD, EP300, LCP1, MYB, NFKBIA, NFKBIE, NOTCH1, NUMA1, PIK3CD, RET, SOCS1, STAT6, TNFAIP3, TP53
